Paper: PMC4001014
Gene lists read by software from the paper's tables and supplementary files (Rummagene). Names were converted to human gene symbols, whatever the organism studied; row order is not kept.

Column: fimmu-05-00180.nxml--Ag
Caption: cytotoxic molecules and adhesion markers can better define these different T cell subsets (Table **1**)  Expression of functional molecules by circulating T cell subsetsCD28CD27CD127PD-1CD122CD132KLRG-1CD11aCD58CD99CD62LCD103CCR4CCR5CCR6CCR9CCR10CXCR3CXCR4CLAGranzyme AGranzyme BPerforin
Genes (17): CCR10, CCR4, CCR5, CCR6, CCR9, CD27, CD28, CD58, CD99, CXCR3, CXCR4, IL2RB, IL2RG, IL7R, ITGAE, SELL, SELPLG
